Gene lists read by software from the paper's tables and supplementary files (Rummagene). Names were converted to human gene symbols, whatever the organism studied; row order is not kept.

Genes (10): C4A CFH ORM1 SERPIND1 A2M VIM ALDOA PRDX1 TUBB SERPINC1
Column: ijms-17-00618.nxml--Gene_Symbol
Caption: with oocytes maturation, oocytes quality and abnormal oocytes morphology, as reported in previously [48,49,50,51,52,53] (**Table 5**)  The biomarkers identified from BFFFN1SERPINE2SODCTSBUBBF2

Genes (6): SERPINE2 F2 SOD1 CTSB FN1 UBB
Column: ijms-17-00618.nxml--Protein_Symbol
Caption: with oocytes maturation, oocytes quality and abnormal oocytes morphology, as reported in previously [48,49,50,51,52,53] (**Table 5**)  The biomarkers identified from BFFFN1SERPINE2SODCTSBUBBF2

Paper: PMC4881444
